Paper: PMC11573201
Gene lists read by software from the paper's tables and supplementary files (Rummagene). Names were converted to human gene symbols, whatever the organism studied; row order is not kept.

Column: pcbi.1012360.s010.xlsx-Sheet_1_-_DifferentialGenes_Com-Differential_Genes_Highly_Proliferative; pcbi.1012360.s010.xlsx-Sheet_1_-_DifferentialGenes_Com-Unnamed_6
Genes (49): ADRM1, AKR1C1, AKR1C2, CALML3, CALR, CCNB1, CDC20, CENPF, CPNE1, CSTA, DST, EIF6, FST, FTH1, FXYD3, GJB2, GJB6, HMGB1, KRT14, KRT15, KRT16, KRT17, KRT18, KRT6B, MKI67, NOP56, NUCLEOLIN, NUPR1, PCNA, PERP, PLIN2, PSMA7, RANBP1, RPL22L1, RPS21, S100A2, S100A6, S100A8, SFRP1, SNRPB, SQSTM1, STMN1, SUGCT, THBS1, TMSB4X, TPX2, TUBA1B, TUBB4B, UPP1
